Paper: PMC11149491
Gene lists read by software from the paper's tables and supplementary files (Rummagene). Names were converted to human gene symbols, whatever the organism studied; row order is not kept.

Column: JCMM-28-e18443-s006.pdf-0-1
Genes (8): ACTB ACTN1 CAPN2 EZR MAPK1 PFN1 RAC2 SVIL

Column: JCMM-28-e18443-s006.pdf-0-2
Genes (8): ACTN3 B2M CAV1 FAP MET PIK3CA RASA1 TGFB1

Column: JCMM-28-e18443-s006.pdf-0-3
Genes (8): ACTN4 CDC42 FGF2 GAPDH MMP14 PLAUR RDX TIMP2

Column: JCMM-28-e18443-s006.pdf-0-4
Genes (8): ACTR2 CFL1 HGF HPRT1 MMP2 PLCG1 RHO TLN1

Column: JCMM-28-e18443-s006.pdf-0-5
Genes (8): ACTR3 CRK IGF1 MMP9 PLD1 RHOA RPLP0 VASP

Column: JCMM-28-e18443-s006.pdf-0-6
Genes (7): AKT1 CSF1 IGF1R MSN PRKCA RHOB VCL

Column: JCMM-28-e18443-s006.pdf-0-7
Genes (7): ARF6 CTTN ILK MYH10 PTEN RHOC VEGFA

Column: JCMM-28-e18443-s006.pdf-0-8
Genes (7): ARHGDIA DIAPH1 ITGA4 MYH9 PTK2 RND3 VIM

Column: JCMM-28-e18443-s006.pdf-0-9
Genes (7): ARHGEF7 DPP4 ITGB1 MYL9 PTK2B ROCK1 WASF1

Column: JCMM-28-e18443-s006.pdf-0-10
Genes (7): BAIAP2 EGF ITGB2 MYLK PTPN1 SH3PXD2A WASF2

Column: JCMM-28-e18443-s006.pdf-0-11
Genes (7): BCAR1 EGFR ITGB3 PAK1 PXN SRC WASL

Column: JCMM-28-e18443-s006.pdf-0-12
Genes (7): CAPN1 ENAH LIMK1 PAK4 RAC1 STAT3 WIPF1

Column: JCMM-28-e18443-s006.pdf-1-Symbol; JCMM-28-e18443-s006.pdf-17-Symbol
Genes (42): ACTN1 ACTN3 ACTN4 ACTR2 ACTR3 AKT1 ARF6 ARHGDIA ARHGEF7 BAIAP2 BCAR1 CAPN1 CAPN2 CAV1 CDC42 CFL1 CRK CSF1 CTTN DIAPH1 DPP4 EGF EGFR ENAH EZR FAP FGF2 HGF IGF1 IGF1R ILK ITGA4 ITGB1 ITGB2 ITGB3 LIMK1 MAPK1 MET MMP14 MMP2 MMP9 MSN

Column: JCMM-28-e18443-s006.pdf-2-Symbol
Genes (43): ACTB MYH10 MYH9 MYL9 MYLK PAK1 PAK4 PFN1 PIK3CA PLAUR PLCG1 PLD1 PRKCA PTEN PTK2 PTK2B PTPN1 PXN RAC1 RAC2 RASA1 RDX RHO RHOA RHOB RHOC RND3 ROCK1 SH3PXD2A SRC STAT3 SVIL TGFB1 TIMP2 TLN1 VASP VCL VEGFA VIM WASF1 WASF2 WASL WIPF1

Column: JCMM-28-e18443-s006.pdf-4-Symbol; JCMM-28-e18443-s006.pdf-7-Symbol
Genes (72): ACTN1 ACTN3 ACTN4 ACTR2 ACTR3 AKT1 ARF6 ARHGDIA ARHGEF7 BAIAP2 BCAR1 CAPN1 CAPN2 CAV1 CDC42 CFL1 CRK CSF1 CTTN DIAPH1 DPP4 EGF EGFR ENAH EZR FAP FGF2 HGF IGF1 IGF1R ILK ITGA4 ITGB1 ITGB2 ITGB3 LIMK1 MAPK1 MET MMP14 MMP2 MMP9 MSN MYH10 MYH9 MYL9 MYLK PAK1 PAK4 PFN1 PIK3CA PLAUR PLCG1 PLD1 PRKCA PTEN PTK2 PTK2B PTPN1 PXN RAC1 RAC2 RASA1 RDX RHO RHOA RHOB RHOC RND3 ROCK1 SH3PXD2A SRC STAT3

Column: JCMM-28-e18443-s006.pdf-5-Symbol; JCMM-28-e18443-s006.pdf-8-Symbol
Genes (17): ACTB B2M GAPDH HPRT1 RPLP0 SVIL TGFB1 TIMP2 TLN1 VASP VCL VEGFA VIM WASF1 WASF2 WASL WIPF1

Column: JCMM-28-e18443-s006.pdf-15-Unnamed_0
Genes (71): ACTN1 ACTN3 ACTN4 ACTR2 ACTR3 AKT1 ARF6 ARHGDIA ARHGEF7 BAIAP2 BCAR1 CAPN1 CAPN2 CAV1 CDC42 CFL1 CRK CSF1 CTTN DIAPH1 DPP4 EGF EGFR ENAH EZR FAP FGF2 HGF IGF1 IGF1R ILK ITGA4 ITGB1 ITGB2 ITGB3 LIMK1 MAPK1 MET MMP14 MMP2 MMP9 MSN MYH10 MYH9 MYL9 MYLK PAK1 PAK4 PFN1 PIK3CA PLAUR PLCG1 PLD1 PRKCA PTEN PTK2 PTK2B PTPN1 PXN RAC1 RAC2 RASA1 RDX RHO RHOA RHOB RHOC RND3 ROCK1 SH3PXD2A SRC

Column: JCMM-28-e18443-s006.pdf-16-Unnamed_0
Genes (18): ACTB B2M GAPDH HPRT1 RPLP0 STAT3 SVIL TGFB1 TIMP2 TLN1 VASP VCL VEGFA VIM WASF1 WASF2 WASL WIPF1

Column: JCMM-28-e18443-s006.pdf-17-Symbol_1
Genes (42): MYH10 MYH9 MYL9 MYLK PAK1 PAK4 PFN1 PIK3CA PLAUR PLCG1 PLD1 PRKCA PTEN PTK2 PTK2B PTPN1 PXN RAC1 RAC2 RASA1 RDX RHO RHOA RHOB RHOC RND3 ROCK1 SH3PXD2A SRC STAT3 SVIL TGFB1 TIMP2 TLN1 VASP VCL VEGFA VIM WASF1 WASF2 WASL WIPF1
